Paper: PMC12403584 (part 2 of 9)
Gene lists read by software from the paper's tables and supplementary files (Rummagene). Names were converted to human gene symbols, whatever the organism studied; row order is not kept.

Column: 12915_2025_2390_MOESM9_ESM.xlsx-Sheet3-Supplementary_Table_S4_Source_data_of_the_differentially_expressed_genes_in_multiple_compared_groups_in_Supplementary_Fig_S5b
Genes (2408): CXCL14, PLEKHA7, P4HA1, GNGT1, NDUFA1, PIM1, TMEM9B, DBNDD2, GPC6, CYSTM1, IFI44, BGN, HMGCS1, FAM180A, LRRC32, TAP2, CTSB, CCSER2, PTPA, BBX, MAGI3, LVRN, RAB31, PTMA, PODXL, SNAPC1, TENM2, OSBPL3, MS4A2, LAMA2, CLTA, MSH6, F2RL2, PTH1R, BCL2, YWHAH, TAF15, ANKRD10, PEBP4, DLL4, ATOX1, ATL3, NDRG2, NDUFS5, CAPZA2, QKI, MCM5, L1CAM, AHCTF1, RIPK4, DCTN1, KANK3, S100A4, ABTB3, ARL13B, SMC4, MAGI1, ITM2B, HERC5, NFKB1, CCN2, ARPC2, PARP14, STMN1, SGCD, MARCKS, CLU, GNAS, PDK4, PTP4A3, S100A10, PSIP1, RPS24, FLNC, PDCD10, CXCL10, RPL23, NUAK1, SLC25A30, G3BP1, SYN3, PTGES3L, TYMS, ENO1, MED13L, KANK2, FAM149A, PTGFRN, ARPC5L, FAM3C, RPS8, FXYD7, COXFA4L2, TNFAIP3, HSBP1, NUPR1, ADAMTS4, GTF2H5, FAM13A, ATP5ME, PRSS12, AFAP1L2, LGR4, S100A13, CNPY2, JUP, PI16, MYH10, ZDHHC7, NUAK2, GJA4, SLPI, ZBTB11, GPM6A, CD59, IPO7, PSAP, PPIA, CACNA1D, PDE8A, TCEA3, RUNX1T1, SAMSN1, DST, NDNF, NSMCE4A, PML, HGF, TOP3A, SNX5, ANKRD12, ADAMTSL4, SNRPA1, NSA2, TGFBR2, TLR5, CD151, CXCL13, FBLN5, BRIX1, FBL, SAMD4A, CHMP2A, CTTN, ATP8A1, TNFRSF12A, RARS1, RPS19BP1, CIRBP, CAPNS1, VAMP8, SETD5, RPS4X, FKBP3, SPOCK2, SSB, LIPA, PDCD4, CD40, EIF2AK4, SVBP, CREM, MAFB, FMOD, SRSF5, COL6A5, GEM, HMCN1, ADAMTSL1, HMGN5, NT5E, PDGFRA, RAD21, ANPEP, CLEC14A, AGRN, RPL11, BCL2A1, IARS1, CDK2AP2, HMGB1, DNASE1L3, NUCB1, ABLIM1, CSF2RB, AGAP1, SLC41A2, SLAIN2, WSB1, UFC1, SEMA7A, IRAK2, RYR2, YIF1A, MSN, ACYP1, NQO1, PDZRN3, C1QA, CYP51A1, ALDH3A2, CCL24, S1PR5, EZR, RYBP, ITPR1, RPL19, SQOR, MRPL28, FHL5, RGS5, ANXA8, NUP50, GPER1, LAPTM5, STAT5B, HSPA4L, ASNS, LRIG1, CCDC25, IST1, USP15, IFFO2, FCGR3A, ITSN1, LLPH, CHPT1, ZEB1, NPM1, UBB, CLDN1, RPL37, PRDM1, ANXA5, CCDC117, KLHL13, EID1, ARF6, KCTD10, TRIL, SH3GLB1, DENND4A, ABCA1, RTN4, CYRIA, MRPL12, IL4R, TDO2, MAGED1, RASA4B, EMC6, JAK2, RASL12, RNF181, MAGI2, LAPTM4B, DMD, C1QTNF3, PSMB4, ERAP2, KLB, ACKR3, NBR1, PLP2, DKK2, RPS20, NEDD4L, RPL30, GPALPP1, CAMK2N1, AZIN1, MAFF, DHFR, PLOD1, NKTR, COMMD6, AMOTL2, TAPBP, TSPAN18, RPL35, EHD2, QPCT, SRGN, ASPH, RAB27B, GFPT2, SNRPD3, TRIM25, RNF152, RASGEF1B, BAG3, NCOA1, MYO1D, CPM, DACT3, SMARCD3, YWHAQ, NOS3, DACT1, DKK3, LONRF3, PCDH17, GGTA1, TRAM1, NR1D2, NR2F2, AKT1, DNAJA1, SOX4, ALDH1A1, PACSIN2, PECAM1, C1QTNF7, TMSB10, E2F1, HEY1, ACKR1, OAT, KLF4, ELOC, CAP1, ATAD1, CAVIN1, RSRP1, TMOD3, NAA38, PAM, RPS7, LGALS8, PON2, MAP1LC3B, PDE4A, YWHAE, TSHZ1, CAP2, CDH13, ZBTB20, ATP5F1E, DLD, PFDN5, HYCC1, APCDD1, HBEGF, DLC1, CWC15, THOC7, ELF3, ENY2, SMARCA5, LRRFIP1, TAP1, ZNF503, TOB1, ACADM, CORO1C, PEBP1, CHI3L2, TBL1XR1, SPOCK1, FRMD8, PTPN18, COPB2, SLC25A3, RNF144A, IFI44L, THBS3, MPHOSPH10, KANSL1L, EIF4G1, PMAIP1, TNFRSF21, TSC22D3, ILF2, ITIH4, RWDD1, RRM1, SMYD4, TMEM167A, NPAS2, NOB1, TAMALIN, ATP5IF1, IFT20, CDON, SOX18, OAZ2, IGF2BP2, NEO1, LRP4, LMCD1, CTNNAL1, PYCR1, KDELR2, RORA, RCSD1, DNAJC13, SLC38A10, JAG1, RPS10, RAPH1, RAB23, GATA3, GLA, CHIA, CDCP1, ROBO2, YKT6, ITGB5, NES, ATXN10, KRT19, RNF6, EEIG2, GPR4, FOLR1, NAV1, TAOK3, CAST, KERA, MYCT1, RFLNB, RPS12, MFSD12, NDUFB7, SLITRK2, FUNDC1, NACA, COPE, COL6A2, SFXN5, CEP85, ELK3, DYRK3, NEBL, RPS27L, PSMA1, CD72, MED6, TTF1, RABL6, LITAF, GTF2A2, RPLP0, ROCK2, OAS2, PSMA3, SLC38A5, ADORA2A, CD68, RNF19B, COL12A1, KLF7, RPL31, TEX14, FNDC1, ITGBL1, AKAP12, NOTCH3, CGREF1, CILP, RAB13, CASP7, POLR2K, GRSF1, DPT, IRF8, GFRA3, SAR1A, PCDH1, PPP1R14A, CLEC11A, EIF1, ADGRA2, ACSL4, PGAM1, RPL13A, ICAM1, TAF1D, EMB, CXCL16, ITPKC, IL11RA, PCF11, SIAH1, RAMP3, SNF8, HSP90AB1, SRA1, DUSP6, KAZN, NOL7, CD300C, RAC1, RAB5A, NDUFA2, BNIP3, COLGALT2, GJB1, CAB39, TSPO, TPI1, COX6B1, PLSCR1, NAV3, NFKBIE, METRNL, PTMS, CTSL, C1QBP, BZW1, LPP, IFNAR1, MAGOHB, RNH1, ATP5F1D, RPS14, ASXL1, ANGPTL2, ACTG2, DNAJC19, TGFB2, NAA20, PRICKLE1, CHCHD2, DDX6, RPL29, CLPX, CLEC2D, SLC5A3, CCT8, TWIST1, N4BP1, XTBD1, HIGD1B, MGST1, LSAMP, P4HA3, MGMT, PPA1, MANSC1, MORF4L1, REXO2, RPS16, COL7A1, P4HA2, RPL24, CAV2, SEMA3G, WWC3, SZRD1, ELOB, IFNGR2, TOMM5, GASK1A, CYBA, TNFAIP2, FXYD2, PSMC3, ALDH2, PSMB8, DEDD2, SNAI1, TEAD1, EGLN3, LGALS3BP, PRKG1, GPR65, SHC3, SERPINB1, CLIC1, MAT2B, PIR, CHMP5, RIPK2, PPP1R12C, SRSF11, IKBIP, ELMO1, TCIRG1, IL15, DDX42, TTC3, GALNT1, SPRED1, CRYAB, ACSBG1, TOX3, TOPBP1, MATR3, GJA5, STX6, IFIH1, PLN, P3H1, CLK1, MID1IP1, SPTSSA, SERPINH1, TPM2, ABLIM3, SELENOF, VGLL3, RPS23, MAP3K8, IL33, FGF7, TIPE1, FBLN1, MCFD2, CHMP4B, NOLC1, PREX2, CNTNAP2, FAM162B, P3H2, FCER1A, IFITM1, SYTL2, FKBP7, NCKAP5, DRG1, JAM2, RAB2A, COLEC12, NPNT, HSPD1, GADD45B, TBC1D4, GATA2, IRX1, CCL3L1, FLNA, TPM4, FAM204A, SNN, SPP1, TNFSF9, EIF2A, ARRDC3, SLC71A1, ADAMTS17, OLFML2B, DYNC1LI1, TMEM41B, RND1, ZNF618, RRAD, OST4, SQSTM1, TAX1BP1, CCND2, SIN3A, NDUFS8, APOD, HIF1A, PPIB, EDF1, DUSP5, CTHRC1, VEGFA, ALAD, SSR2, CRK, LTV1, MEOX1, SERP1, PLCD1, RPS3A, DUSP2, TM6SF1, SOD2, FTSJ3, PSMD3, HK1, SLC39A1, NDUFA5, SMIM14, DAPK3, CARD10, ENPP4, IFIT3, ENTPD2, ZNF704, TOP1, NET1, ITPRID2, ABCC11, SHISA5, TMOD2, RRAGA, LONP1, PARK7, DDT, HSPH1, PAPOLA, MGP, FKBP5, PRNP, ST13, MYH9, PDGFRB, KMT2A, HNRNPK, IGSF3, PSMA6, TFPI2, SLC25A6, MSMO1, CCT2, CD74, DNAJC10, UNG, CDC42EP3, PGK1, SOCS1, RIGI, CFD, TMEM150C, IFI6, IL13RA1, COL16A1, TRA2B, RERGL, STX11, EPAS1, AIDA, GTF2F1, SETX, HYAL2, NDEL1, TMEM119, TBX3, CAPG, GSTO1, HSPA6, NIBAN2, CTSK, PTPN2, MCM7, CDV3, PLA2R1, CHP2, FBXL13, BCL6B, PDLIM5, CYTIP, SBNO2, BTG3, TSPYL2, USP14, SLC25A4, TAGLN, JUNB, PPTC7, TRMT112, UBA52, ATRNL1, FAT1, SAP18, TRIO, FDFT1, GLUD1, TRPS1, SLIT3, ZBTB38, EML4, PDGFC, CREBBP, SKIL, ACSF2, BZW2, PKD2, LRRFIP2, SP3, PAWR, APLNR, WDFY3, CEBPD, CCT7, RASSF8, CDH11, MIER1, NPC2, ARL4A, CD81, ISG15, MYC, CHRAC1, BRD2, GPX4, SLC29A1, DIP2B, DARS1, CMPK2, SEMA3A, PPIC, EFHD2, GOLM2, CYGB, ARL5B, TPM3, SUMO3, RGS7BP, SELENOP, SRP14, CTR9, EEF1G, TCTN2, SLC44A2, SLC44A1, SPRY2, ACTB, CYYR1, DUSP1, LAMTOR4, UBR1, UBA2, BASP1, CHORDC1, MXD1, NOP16, RPL4, MIA2, GPS1, JTB, EHD4, CHD2, APOLD1, STEAP3, EMP1, XAF1, DPYSL2, LMOD1, ELF1, NDUFB2, CCDC146, SERINC1, MDK, XPOT, B2M, CSTB, EIF3A, ERG, NFKBIA, KRT10, ADAMTS9, DCLK1, RPL32, SLC12A2, RBMS1, ANGPT1, REEP3, STIP1, IL2RA, RPL3, SMIM12, EVA1C, SAT1, NUCLEOLIN, CLDN4, RPAIN, CD2AP, SERPINE2, GLOD4, KLF10, ATP5MF, PSPH, MECOM, RARRES1, GOLGA5, CLMP, ITPRIPL2, ASPN, TNS2, IL13, GNG11, CIART, JAM3, GNA13, ADD3, UCHL3, EIF2S2, DAP, NDUFB4, SPRY1, TGFB3, PLIN2, NUP153, MASP1, RPL9, RPL13, PHLDB1, EPSTI1, CHMP1B, EMP3, MAP1LC3A, FGL2, CXCL12, SPARCL1, CSF2RA, RHOC, SCARB1, RARRES2, ABCC9, SEMA6A, ERH, PCBD1, AAMDC, HNRNPDL, COPS9, YBX1, RPL23A, LAMA4, CYFIP1, FMO1, STOM, SREK1, RPL12, LRP1B, ARPC1B, LHFPL6, CUL1, PATJ, FMO2, NOP10, FBXL14, IER5L, HSD11B1, UGDH, SUMO1, GBP1, NFIL3, RPL38, ATP5MC2, PSMD4, PLAU, COL15A1, LGALS9, GADD45A, GPX8, SFRP4, CANX, SERPING1, RPS21, KTN1, FILIP1, F13A1, ABCC5, RPS29, RAP1A, EDN1, PHAX, RSF1, CHMP3, CNBP, TMEM47, DDX18, VWA1, PRR13, GPRC5B, PARD3B, VCAN, GPD1, GJC1, PRXL2A, SMAD1, TBC1D1, APP, RNASEH2C, ITM2A, LAMB2, PGF, FUS, COBLL1, FOSL2, EPC1, RPLP1, LGALS3, ITIH5, FKBP11, RPL39, SQLE, SEMA3B, KANK4, PRDX4, LTBP2, UAP1, OLFM2, PHLDA3, JUND, PSMD12, PEG3, KIF6, ZDHHC13, MRPL33, HIVEP2, CCNYL1, FJX1, PDHA1, PARD3, IGF1R, FTL, SHISA4, SVIL, PDE4B, COL11A1, GASK1B, CNKSR3, G3BP2, TTC1, KLF3, TOB2, LOX, SHB, EIF4A1, DDX5, EGR1, MCTP1, JUN, HIP1, BCAS2, NMI, RAPGEF3, PSMB1, PPP1CB, RGS16, SIK1, LSS, ESD, PDYN, LRIG3, BMP7, FNBP1L, KRT80, NME2, RNASEH2B, PPP1R14B, SEC13, BET1, CDC42EP5, SNX10, BCHE, IER2, ABHD2, ARHGEF3, RBM8A, HAS1, PDE1C, MYL6, THBS2, NDFIP2, COX5B, AK1, DPM1, ARCN1, PHLDA2, SCARB2, TCP1, IER3, IL1R1, ACTN1, NXPE2, LIMS1, HAT1, SUGT1, TRAPPC5, AUTS2, EIF3K, CFL1, CRISPLD2, NDFIP1, DPY30, ALDH7A1, RAB12, SHROOM4, SPCS1, PIM2, RHOB, RPS15A, PDE1A, LRRC4C, KGD4, SOX17, EGFL7, FOS, SERPINE1, EPB41L3, SBDS, RBX1, HEXB, DLGAP1, NAA15, ANKS1A, WDR74, SLIT2, RUNX1, NOCT, DRAP1, REL, ZC3H7A, CNTN5, FAM107B, GGNBP2, SCPEP1, IFITM3, PGAP1, EAPP, EEF2K, HDAC7, CPZ, HSPB1, SYF2, ARHGAP26, ENPEP, SEC61A1, MACROD2, GALNT15, RAB11FIP2, LDLR, S100A1, ZNF516, TMEM208, LPAR1, FAM171A1, RPLP2, STING1, S100A6, PSMB2, FZD7, NUDT3, SP140, MDN1, HOXB7, POLE3, ECHS1, NDUFA10, RAN, PIEZO2, ARHGDIB, SCG3, NUCB2, SYN1, UTRN, TARDBP, ETS1, FAM111A, LTB, COL3A1, SELENOK, UBC, EEF2, PLPP1, MAPK6, GNB2, BECN1, DPYSL3, FRMD4B, RPL7, RPL36, CAPZB, HSPE1, PLK2, GORASP2, EFNA1, SYNPO, PFKP, ANAPC11, DNAJB6, RHOA, PICALM, PTPRD, MOSPD2, OLFML2A, EMG1, CCDC152, RAD50, BPTF, RPL10, CTDSPL, ING2, ECM2, BTG2, RACK1, LHFPL3, GPNMB, SLC7A2, MRPS34, PSME2, MTUS1, ATP5MC1, ENPP3, PNISR, STAT1, ANAPC13, TSPAN4, TPT1, NDUFA11, GLS, PLXDC2, DNAJB4, DOCK11, PPP2R5A, SARAF, EGR2, LPAR6, TRIB2, C1QTNF1, LTBP4, KCTD12, LAMP2, EXOC4, COL19A1, NXN, COL4A2, KIAA1191, CYP27A1, CTBP2, FGR, PTP4A1, AHCYL1, COMT, CALM2, VIM, ISLR, EWSR1, SDC1, CALM1, NOSTRIN, RENBP, ELF2, SDC4, ATP6V1E1, SPTY2D1, PLCB4, PDGFA, FIBP, THBS1, USP3, PTX3, CCL19, TMBIM1, SHROOM3, MYO1B, PALM2AKAP2, TIMP1, COXFA4, CACHD1, PROCR, MIB1, SPATS2L, TMEM43, TLN2, SIPA1L2, OSTC, CD47, INPP4B, TPM1, CNIH4, SBK1, ARMCX3, EIF3F, SLC2A3, KLF2, PRR18, MMRN2, GAPDH, KIAA0040, TUBA1B, BEX3, PRKAG2, SNRPG, SYS1, FOSB, CLIC4, HSPB8, CGGBP1, USP25, FABP5, THSD4, TENT5C, CCT6A, RPS19, IFI35, DLL1, INPP5F, VCL, RPS18, RPSA, APOE, ANGPTL4, SKA2, EIF4EBP2, CD164, MSRB1, EIF4A2, PPP1R3G, GUCY1A1, IRF6, CYP7A1, CTSC, LGI4, CKS2, OGA, SDK1, RPS9, NRP1, EIF1B, MICOS10, MMD, PXDC1, RELN, PLEC, HIPK3, CENPP, PRELP, ATP2B4, ATF4, NFE2L3, PRPF38B, FAM107A, THSD7A, ADGRL4, CCL5, PLXNC1, ACTN4, CD36, CREB3L1, ANP32B, PIK3R1, MOXD1, PTPN12, ATF3, FMNL2, FOXS1, KIF3A, KDELR3, SNX3, WDR43, LMNA, RBFOX1, LOXL2, HERC1, NTRK2, MPZL1, NFAT5, POLE4, NCOR1, FAM91A1, GRAMD2B, MRPL47, CAMK1, BAG1, ATP6V1G1, TIAM1, IL34, CRYBG3, CNMD, CACNA1E, KLF6, DSTN, NWD1, CDC42EP4, HSPA5, RPL35A, SRRM2, PRCP, PTEN, COL1A2, POLR3GL, TIPARP, DPEP1, IRF7, VSIR, ST3GAL4, EEF1B2, MRPL35, XKR4, RIOK3, LAMTOR2, NFYB, CD93, EIF3E, COL4A1, NDRG1, PPP1R3C, RALGPS2, ALG5, IGFBP5, MYLIP, ATOH7, USHBP1, TICAM2, SLC46A3, EPHA2, HPGD, OAS1, HNRNPA0, SDHC, RNF149, CHCHD7, MSL3, LIX1L, SYNPO2, SFRP2, FABP4, ACTA2, SMPDL3A, SNX7, TP53, WDR26, TNFSF10, ATP5MG, SCAPER, MFAP5, DNAJC12, GLUL, SSR3, C4BPA, MAPK3, TUBB4B, ETV1, RPL8, SNRPD2, NFATC1, STAT5A, PROX1, HPGDS, SGK1, TRPV2, SRSF3, HSPB2, PIM3, TP53BP2, RPL5, IRF2BPL, PNP, RNF2, HDC, AVPR1A, ASS1, ALCAM, BIRC3, ST6GALNAC2, ZBTB10, MIMS2, FCGR2B, MGST3, SH2B3, EIF2AK2, SARNP, PSME3IP1, KDM5B, CDKN1A, EIF3L, PIP, CNTN1, EIF4G2, COL5A3, CLSTN1, MFSD6, USP18, GNAI2, ZNF395, COX7A2, NDUFB5, RCAN1, SH3RF2, LIN7C, ARHGEF7, PSAT1, CX3CL1, FAM167B, ENPP2, COL1A1, EIF5A, DDX1, EIF4EBP3, KCTD9, RPA3, PCMTD1, EIF2S1, RPL10A, DYNLL1, ELL2, SYNE1, TXNRD1, ANKRD50, RPS25, CHN1, INSIG1, ZNF703, MMP23B, DBI, PEG10, COX6C, SRP54, HSP90B1, ITGB8, LYAR, RPS5, AHSA1, TANC2, PHIP, CYBRD1, RPL6, CHCHD3, COL6A3, RANBP1, RASSF9, DHX9, PKIG, PDIA3, SON, EIF4E, ZFP36, IRS2, ACAT2, FKBP10, NAB1, RNASET2, CDKN2AIP, ANXA2, FAM162A, GHITM, CAV1, SEMA5A, MORN2, CWF19L2, GPC3, RIT1, OPTN, NUB1, AIG1, MICU3, ELOVL6, GPM6B, KSR1, DCN, NIPBL, CLIC5, PXDN, KDELR1, HMG20B, SEPHS2, CBR1, TMEM132C, RPS28, ZC3H12A, IGFBP7, CPE, BTF3, RASD1, IPO5, TENM3, COL21A1, BATF, MAP2, CD46, STK17A, ZC3H11A, NRN1, PEMT, ARID5A, APRT, AXL, FCGRT, CYTH1, FRYL, AQP1, CSRP2, S100B, HERPUD1, CCZ1, MYRIP, HNRNPA3, USP53, MANF, PTPN13, THOC6, BOC, LAMTOR1, PAPPA, NPEPPS, LAPTM4A, GSPT1, VPS4B, PFDN2, MGAT4A, MPC2, VAV3, ERF, FYN, PCGF5, MAP3K7CL, PER1, CISD1, RPL26, MCU, ADGRG1, RPL36AL, FTH1, RAB8B, PDLIM1, PTPN11, PLVAP, PRKCH, RAP1B, HSPA8, DNAJC8, ZFP36L1, INSR, LACTB, SMARCA1, PSMA2, CYP1A1, EIF2S3, SMCHD1, CYSLTR1, CD82, MAP1B, ZC3H10, KMT2C, CHID1, XPO1, PMP22, GPCPD1, ST8SIA4, RPS6, PHF23, SNAI2, TUBB2B, RPL17, TTC36, ADAP2, FBXO24, PSMA5, ADAMTS1, NSD3, BIN1, RPS17, PARP12, CYCS, M6PR, IL17F, NR5A2, RSAD2, TXNDC17, S100A11, VWF, PITPNC1, SDCBP, SOCS3, MXD4, SUPT4H1, PLAUR, TRIM56, GJA1, FKBP1A, SLC8A1, SOX6, PELI1, CRISP3, FXYD6, ERBIN, C1QC, OSBPL8, NSRP1, PTGER4, COX7C, TBX2, LUC7L3, ADAMTS5, CCT4, NFKBIZ, GBE1, THBD, CSRP1, EMILIN3, COQ10B, RAB21, EHBP1, SHMT2, PTGS2, CDC27, JOSD1, POLR1D, PPP1R15A, PTPRG, ABI3BP, METTL24, MX1, SRD5A1, SLC26A4, GPX1, CTSV, ANGPT2, IQGAP2, SF3B6, CYTH3, NOP53, CINP, ATP5MK, NDUFB3, DDIT3, EGR3, COX7A1, MCL1, AP3S1, NECTIN3, TRAK2, BST1, ABCA6, GUCY1B1, GRIK3, CD83, HTRA4, GMPS, LDB2, CHL1, OAZ1, ID4, ESYT3, ATP5PF, DAAM2, OLFML3, IMMP2L, SLIRP, PFKFB3, PLCB1, TACSTD2, OTULINL, ENSA, CNRIP1, ETHE1, PSMC5, SPC24, USP2, C1QTNF6, ETFA, SCD, C1GALT1, SNRPF, LIF, NFKB2, JADE1, WDR1, SUPT16H, BHLHE40, SLC39A8, CTTNBP2NL, BCL6, TALDO1, ARID3C, IFNGR1, MID1, ELL, KPNA4, GNG2, TXNIP, FLII, PDAP1, HNRNPD, ANXA4, RASL11B, POSTN, REEP5, VAMP2, CD9, YWHAG, ATOSA, AEBP1, LY6E, MAP3K5, TCN2, RBM24, LTBP3, HNRNPM, THRA, FGFR1, LAMB1, SLC35F4, ENTPD1, ATP13A3, PCSK5, HNRNPH1, ZNF281, UACA, GUCY1A2, RAI14, FST, RERE, MYLK, SMIM3, RAB1A, RASL11A, LDHA, PLK3, REV3L, CDKN2D, ZC3H15, PKM, PUS7, TGFBI, FBXL8, MYADM, CACYBP, MAPRE1, FBN2, GFAP, CD80, TENT4B, SRPRA, STK17B, PTGES3, RAMP1, DCAF1, TGFBR3, PRRC2B, GDI1, PCDH9, HILPDA, BAZ1A, CPXM1, RND3, STX4, TIMP3, NIBAN1, FAM177A1, SEMA3F, TPST2, TENT5A, P3H4, LPL, NPTN, MSX2, HSPA1L, PCNA, STUM, ITGA2, DDX21, CLDN5, MXRA7, PLAC1, UBD, HERC6, INTS6, RBBP6, NDUFA7, ARPP19, SCGB1D1, MRPS25, PIK3IP1, NEXN, LRRC43, CALCOCO2, SMURF2, IFI30, APBB2, SHOC2, BCAP31, BTNL9, TST, STRIP2, DHX8, ETF1, PPP1R13B, FRMD3, PTPRK, ITGA9, AHNAK, SORD, PLAAT3, TPPP3, GNAI1, NID1, PITPNB, LEF1, POLR1F, KLHL23, ICOSLG, VCAM1, RBM3, CASTOR1, FILIP1L, TPP1, MBTPS1, ITGA6, CST3, LAMC1, CCDC80, DNAJA2, RPS27, ABCB1, PCDH19, RALB, MFAP2, SLTM, SERF2, RPS13, BFAR, TM4SF1, SETBP1, MXI1, KLF12, PSMA4, SORBS2, HOPX, GFRA1, ITGA8, ZFAND5, HLX, CCDC9, PPP1R10, DECR1, CDKN1C, ACSL5, MTURN, DYNLL2, PROS1, CAT, ITGA1, GPBP1, IFIT2, SKIC8, PA2G4, RELL1, PTGS1, HMGN2, CCND3, MYOC, LARP6, TAX1BP3, EMP2, COX17, IFIT1, HDLBP, C2CD4B, ANTXR2, COL18A1, ID2, UBE2V1, NME1, DENND2A, PTN, CDK19, LAP3, H3-3A, PHF11, RPL22L1, PNRC1, POLR2L, ADIRF, CPED1, ARG1, SAFB2, CTSZ, OMD, LAMC3, MED13, ATP5MC3, EEF1D, MYH11, STARD13, HNRNPF, JMY, RPS2, SIVA1, ATP5PB, FAM180B, RPL28, IL6, IL6ST, SEC11C, RARA, LGALSL, TARS1, MMP2, NAP1L1, CTSH, TCEAL4, TINAGL1, ANXA1, LAMA3, ARHGAP28, SKP1, BMS1, ZMIZ1, SEC61B, PPP1R2, FZD4, RPS15, CDKN1B, COPA, EIF5, VWA8, SLCO3A1, PTPRM, DAB2, ATP6AP2, BOLA2B, ERBB4, PTBP3, SYNE2, SMTN, MPZ, ACP5, CCT3, NIFK, SPRY4, SLC25A28, COPZ2, SEM1, NCALD, SCN7A, SERTAD1, NCAM1, DAXX, MAOA, CXCL2, MOB1A, ERLEC1, MMP27, SERINC5, SLC16A14, S1PR3, AGBL4, RAB24, SLC22A5, ITGB1BP1, OSR1, COL5A1, CSRNP1, PHC2, CKS1B, CCN4, DAB2IP, NREP, EGFL6, MAPKAPK2, REEP1, YWHAZ, RCN1, MAP3K20, ADH1C, TP53I11, SH3BGRL, FKBP9, FAT3, RPS26, EPS8, SFRP1, SLC50A1, CD44, ZNHIT1, H2AZ1, CCNL1, TIMP2, NFE2L1, SPARC, WFDC1, ARID5B, TPD52, MBD2, CEP295, RPL21, PNPO, UBL5, CRIP2, LYSMD2, CAVIN2, C1S, JMJD6, MYOF, CTSS, GAS6, MX2, LIMCH1, RPL14, GNG10, SMOC2, AIF1, BCR, LGMN, ZNFX1, RPS11, LEPR, HSPA4, TMSB4X, ADGRF5, GNPNAT1, NAMPT, RNF19A, HSP90AA1, IRF1, CRY2, COL5A2, AEN, ACTR3, MPC1, ZBTB16, CNN3, CLEC3B, RPL18, MYO1E, LIMS2, HTRA1, FHIP1B, UBR5, EGFLAM, DDX3X, KCNJ8, TXN, SELENOM, MIF, PRRX1, ATP1B3, LSM6, DPP7, POLR2E, COCH, ETFB, OVOL1, ADRB2, DUT, KRTCAP2, ARF4, SGMS2, ANOS1, KIF13A, FUBP1, DSPP, UGCG, FSTL3, CCT5, WASHC4, RPS27A, PSME1, UBE2D3, COLGALT1, RPL34, PPP1R12A, SH3BP4, BTG1, B4GALT5, ROMO1, SLC2A1, SNRNP27, ITGA7, TMEM51, RABAC1, CCL2, RPL27, PTPRF, IQGAP1, ATP5PD, ACTG1, TCF3, SOD1, DNAJC15, AP1S1, FADS2, ARHGAP10, PSMB9, TRIP10, EMILIN2, PHLDA1, PENK, PNPLA2, RPL15, TRIM47, IVNS1ABP, BCAM, DDX24, LOXL4, BARX2, RPL27A, RER1, ARHGAP1, SUCLG2, LY96, LMO4, SCRG1, UBE2V2, OGDH, P3H3, C4A, ENAH, MAML2, SF3B1, CTSF, ZFP36L2, HEXIM1, DENR, PSMB6, SASH1, PITPNA, RASSF4, MGLL, MRPS21, NUDC, NFKBIB, RASSF1, TNF, FN1, PGM5, LUM, BLTP1, NBEA, PRSS23, HSPA2, COL14A1, CDC42, RCBTB2, TMED2, FXR1, MCM10, CD63, CCL14, LDHB, STK38L, LRRN4CL, CNDP2, RPL22, MCAM, MRTFB, PDGFRL, FKBP4, NUP88, SEC61G, GIMAP1, OGN, FAM13C, COL6A6, CCNI, PGRMC1, TCEAL8, EDNRB, GLRX, PALMD, ADCY6, SRSF7, RPL37A, SSBP1, SLC9A4, LRRC10B, TMEM258, AEBP2, FHIP2A, KYNU, EEF1A1, STRAP, SSC5D, STAT2, GALNT5, ASRGL1, PURA, LASP1, PSMC6, TMEM33, TAGLN2, DDX23, YWHAB, BCAR1, PTPN1, MRPS6, VASP, MCC, ACY1, MBNL1, RPS3, KDR, CALD1, ARRDC2, PRKD3, RBM42, PYGL, CAVIN3, APOA1, CDC40, HSPG2, KIF5B, KLC1, GADD45G, DDIT4, LGALS1, DAZAP2, TSPAN13, CCNG1, PDCD5, ERRFI1, LAMTOR5, P4HB, DNAJB1, SPON2, MDFIC, IER5, UBXN4, THY1, NOP58, ACTR2, MDFI, SPCS3, CLTB, PLEKHA2, ACKR4, EPB41, HES1, OTUD1, IMP3, OSMR, S100A14, HECW2, LSM14A, RNASE4, CEBPZ, HNRNPAB, TKT, MARCKSL1, HNRNPA2B1, CARD6, GAB1, MLLT6, GPIHBP1, TNIP1, FDPS, YBX3, SSR4, HUNK, MEDAG, NT5DC3, TRIB1, SCARA5, IL17B, PTBP2, CISD3, NOTCH1, PPM1L, TSKU, DNAJA4, NAALAD2, IGF2, CSF1, TNS1, SYNM, COPB1, TP63, F8, HERC4, CYS1, NDUFB6, C1R, KIT, TMED3, CALML4, IFRD1, CCN1, EIF6, PPID, HNRNPA1, SELENOW, CCND1, HSPA9, ATP1A2, IRX4, SEC62, CASP10, LIMA1, ATP2B1, KCNE4, SYAP1, BACH2, COMMD1, RAPGEF5, KLHL21, CDH6, C3, SDF4, TSC22D1, MATN2, SERPINF1, C1QB, OXCT1, OLFML1, NRARP, ABI1, PHGDH, ID1, NARS1, ADGRE5, C1QTNF5, CYSLTR2, ELN, PFN1, MLPH, KMT2E, PLCE1, BMP2, TNFRSF1A, TMEM100, UNC5D, RLIM, TIA1, ETS2, RPL7A, GBP2, TIFA, CAPZA1, CRB1
